Paper: PMC4574129
Gene lists read by software from the paper's tables and supplementary files (Rummagene). Names were converted to human gene symbols, whatever the organism studied; row order is not kept.

Column: 40360_2015_Article_23.nxml--KCNS1
Caption: general or the metabolism of the investigated drugs. We therefore genotype the following cytochromes: CYP2C**1**  List of polymorphisms examinedGCH-1OPRMCOMTCYP3ACYP2D6CYP2C19
Genes (5): CYP3A4 OPRM1 CYP2D6 COMT CYP2C19
